Source: Rummagene, which extracts columns of genes from supplementary tables. Genes are given as human symbols even where the study used another organism, and not in the table's order.

Genes (140): PFN1 JCHAIN CD163 CD3D GRSF1 FAM177A1 GZMB CCL4 HLA-DPB1 KLRB1 BTG1 MUCL1 TREM2 PEG10 TRDN SOX9 APCDD1 HMGB2 MS4A2 MT3 CD86 FCGR2B CD79A MGP FGF19 FGF4 POSTN PRL HLA-DRB5 C1QA PSAP CD68 EREG ALOX5AP CORO1A TXN CPVL FSCN1 CCL22 CHGB CTSB MS4A7 TPSB2 IL32 ATP1B2 TMEM176A RBP1 TUBB4A COL1A1 KIT CDH1 IFITM1 MZB1 CLIC3 CRYM C12orf75 COL1A2 IGFBP6 GNAS CXCR4 MS4A1 GLUL HLA-DPA1 IRF7 CCL3L1 SOX2 TM4SF1 KRT14 SSR4 PCSK1N EPCAM DUSP2 COL3A1 HLA-DQA1 ITM2C IL33R CCL4L2 TYROBP LUM CPA3 NKG7 PLP1 C1QC TPSAB1 SNX3 CD7 WIF1 HSPG2 COL6A3 PLVAP NR3C1 BIRC3 IL7R IRF4 TIMP1 CCR7 OLR1 H4C3 CHGA GPX2 MS4A6A FCER1G P2RY12 BEX1 FAP XBP1 HLA-DQB1 SCG2 SCG5 HERPUD1 VWF MGST1 PCOLCE HPGDS BANK1 IL1B AIF1 TAGLN HLA-C CPNE3 TUBB2B KRT17 CLU DCN NOTUM MS4A4A LYZ PECAM1 DERL3 CD3E TPSD1 DKK4 GFAP CCL3 TUBA4A CXCL14 IL3RA LAMP3 C1QB GPR34
Column: 13578_2024_1299_MOESM2_ESM.xlsx-group_genes-Suppl_Table_2_Marker_genes_for_each_cell_type_Fig_1b

Genes (145): TYMS PBK CDKN3 RPL26 RPL37A MUCL1 APCDD1 PDZK1IP1 TYMP HNRNPU UBB KRT13 WSB1 CLDN4 NUSAP1 NUF2 FRZB HMGB2 GPX2 KRT7 HPS4 RPL22 CENPK WFDC2 KRT14 SAA1 TUBB FOS JUN RPL9 MT-ND5 IER2 UBE2T RPL37 RPL13 FDCSP SEZ6L MT-CO1 RPS8 NOTUM TUBA1B RPL18A TNFSF10 CDC20 DNAJB1 RPS18 AHNAK PPP1R1B TOP2A RPS15 HSPA1B RPS24 TK1 KRT16 EGR1 BCAM SFRP1 RPS15A RPL12 HSPH1 DUSP1 ASCL5 CTSB CCNA2 MT-ND3 DST PPP1R15A FOSB RPL21 ZWINT TPX2 S100A2 LYPD3 WNT10B RPL32 CDK1 TUBA1A S100A6 MGST1 S100A8 HSPA2 MT-CO3 KRT23 EFHD1 HSPA8 FUS CD24 MT-CYB UBC RPL41 RPL34 ASPSCR1 NKTR MT-ND4L HSPA1A MAD2L1 BIRC5 SLC1A5 S100A9 MMP12 TSPAN1 RPL36 EDN3 VMP1 CCNB2 MT-ATP6 LDHB DKK4 RPS28 PTPRE RPS26 SOSTDC1 NKD1 KRT6A MT-ND2 FGF20 IL1RN CENPF RPL39 SLPI HSP90AB1 HSP90AA1 FGF19 CELF4 RPL35A HMGN2 MT-ND4 RPS27 CXCL14 UBE2C ANXA1 RPL5 MKI67 MT-CO2 RBP1 CKS1B RHCG ZFP36 CCN1 RPL11 RPL30 FGF4 KREMEN1 MT-ND1 RPS14
Column: 13578_2024_1299_MOESM3_ESM.xlsx-Tumor_marker_genes-Suppl_Table_3_Marker_genes_for_tumor_clusters

Genes (475): PHGDH CST3 CCN1 NR4A1 FOXP1 SERBP1 PPP1R1B RHEB TPM4 CRYAB S100A2 MT-ATP6 IFITM3 YBX3 KLK11 SYNE2 DPEP1 CLCA2 KDSR TSPAN5 RPL39 ID1 ANXA1 TPM1 EEF1A1 SYK SCUBE3 RORA FSCN1 MAD2L2 WNT10B CCL2 MYL12B SMYD2 COPS9 SFRP1 ATP2B1 CDCA7 RPS19BP1 TLE5 SDC1 EEF1B2 CDH3 KRT23 OAZ1 ARL6IP5 TGIF1 PTBP3 KRT16 DYNC1LI2 UQCRB SLC3A2 FRZB ACADVL LGR6 COL17A1 TMEM179B RBMX CD151 TMEM59 JUND PRR9 SLC39A10 CRABP2 ZYX NPM1 CNN2 MFAP2 STMN1 AQP3 TUBA1C HSPD1 PCCA LAPTM4A ABHD2 STARD3 WLS LMO4 N4BP2L2 DMKN PCBP2 UBC LAMP2 CLDND1 LDHB RBM25 RPS6 TMEM176B NTM CHPF DLX3 NUDT4 SERTAD1 AHCY SELENOM CAVIN1 NUPR1 WNT16 CPE IGFBP7 KLF5 SPCS2 BCL11A HEBP2 EIF1AX SFN KRT19 TACSTD2 HSP90AB1 SF1 ATF3 CRAT APOE RPS18 NFIX PDLIM4 MT-CYB CALML3 EMP2 TTC3 SAT1 CCND1 RPS4Y1 ZNF385A ETFB SLC20A2 MT-CO1 DKK4 GABARAP ASPSCR1 RPLP0 METTL9 FXYD6 ODC1 LGALS1 CTSH LGALS3BP PAFAH1B3 ADD3 CALR PROX1 GLUL PHLDA1 ANXA5 LARGE2 YBX1 PDLIM1 HSPA1B ETV4 DYNC1I1 SYPL1 H4C3 RPL10 FNDC3A TMBIM6 RPL30 CDKN1A MACROH2A1 NREP SESN3 TMEM98 KREMEN1 FBLN1 CLIC1 ARPC2 NFIC TUBB3 CD44 JUN VGLL4 IER2 WDR1 RRAGA YWHAQ RNF11 PRDX5 RPL29 BCAM CXCL14 MT-ND4L ARID5B CMTM6 MSX2 PRDX4 MT-ND1 PRRC2C RPL41 SHH IGFBP4 LAMB1 RIC3 H3-3A RNF43 MACROH2A2 HSPB1 SCP2 PDE4D S100A4 HNRNPA0 CD99 ATP6V0B NELL2 HES1 BMP4 PKM LRATD1 ELF3 CLU RAB6A ATP1A1 SLC2A3 ZFP36 CNN3 HSP90AA1 CCL24 MT-ND2 PATJ ZNF750 MT-ND6 AK2 CST1 ZKSCAN1 RPS21 RHOC MIEN1 SP6 ZFP36L1 PERP WIF1 IFI27L2 RSL1D1 COL9A3 KDELR2 RPS24 SEC11C PCP4 BSG KRT18 PALLD HSP90B1 ALDH2 DDX17 HSPA8 TSC22D1 PGRMC1 LRRFIP1 FGF20 NOTUM IER3 PDAP1 SELENOF NFIA TFAP2A EPHX1 SON MT-ND3 WFDC2 DNAJA1 MT-CO2 GPC1 CALD1 FAM3C TMEM9 CTNNB1 ARF3 DEFA5 DCXR CRABP1 RBP1 MT-ND5 CAST KRT5 KRT8 FOS PTMS APCDD1 TSHZ2 KRT17 SMAP1 VDAC1 ITGB1 CTNNBL1 BAMBI NKD1 TPM2 DSP SHISA5 CCT3 MAX BHLHE40 DUSP1 CRYZ NME3 EFHD1 EZR WSB1 CADM1 SFPQ PTPRE SRSF7 KLF6 DBI PRXL2A MYL6 RPS27A BACE2 MGLL NUCKS1 METAP2 RBM39 RPL23A ID3 CAV1 DNAJB1 PTPRF TM4SF1 LUC7L3 CD24 PCSK1N NFKBIA SELENOP LAMP1 CCDC186 MT-ND4 RCN2 GGH MDH1 C12orf57 MYL12A ID2 ZFP36L2 TECR DKK3 DDAH2 CYP1B1 PITX2 FAU S100A10 CSDE1 RNF145 MT4 TUBA1B LY6H HSPA2 HEY1 DST SMS FGF19 CEMIP2 CENPX KRT6C RALBP1 VMP1 H2AJ ATRX PPDPF RPL21 PRSS23 NECTIN4 FOSB TIMP1 NPC2 CANX EIF5A GPR155 TMEM176A CYSTM1 ST13 EMP3 KTN1 ACTG1 MT1E MLEC FUS RARRES2 CAP1 PMAIP1 ATP1B3 NPTX2 JUNB MT-ATP8 DLX5 HSPA1A GAPDH SEZ6L DDR1 KRT14 S100A11 NRP2 AHNAK TNFRSF19 RPS5 MT2A TXNIP HPS4 TUBB B2M OS9 LGALS3 CKB HTATSF1 FABP5 RPL18 SEPTIN9 SLC5A3 SULF1 PGK1 RPL3 COTL1 NGFR MAP1B RPS27 SYNGR2 MYL9 TMED3 SPARC FGF4 SLC1A5 ITM2A MARCKSL1 ATP6AP2 S100A14 ZNF664 PAM KRT7 CLSTN2 MRPS6 SOSTDC1 ACTB NKX2-5 HMGN2 GJA1 SPON1 MFSD2A ITGA2 SH3BP5 ANKRD12 ANXA4 DSTN EDN3 CELF4 DUSP6 PTP4A1 MOXD1 ASCL5 LY6E S100A6 HSBP1 RAB11A CHST12 FXYD3 ATP6V1F RPS19 FTH1 ENO1 ORMDL3 ITM2B CD74 TPGS2 VIM PODXL2 MUCL1 ATP6V1G1 LEF1 EPCAM CYB5A IDH2 MYH9 FLNA CD46 ANXA2 GPX2 MACF1 S100A3 MT-CO3
Column: 13578_2024_1299_MOESM4_ESM.xlsx-P432-gene_short_name

Genes (628): SRI ATP5F1C COX7B TPI1 RPL21 COL18A1 S100A6 LEPROT RPLP0 HMGCS1 LGALS1 SERPINE1 CLDN1 NFIA MDH2 DYNLL1 POMP HSPB1 COX6C RHOB TMED2 SELENOP ANAPC11 ITGA2 PRRC2B RAB11A ARGLU1 RPS13 NDUFA6 GSTK1 NDUFB10 GPBP1 SFPQ RPL10A FUS BHLHE40 NACA ATP6V1G1 TXNL4A S100A2 RPS24 MPC2 APP KRT14 BAZ1A NDUFC1 AHNAK H2AJ FLNA SPINT1 PRELID1 PSMB5 LAMTOR5 RBX1 RBM8A C1QBP RPL39 FAM3C CRYAB METTL9 COMMD6 HSPH1 SYNE2 SPCS1 RBM39 EEF1D LGALS7B GSTO1 COX5A MRPL14 VPS28 LGALS3BP FLRT2 TACSTD2 VCL ELOB ERGIC3 S100A11 CHCHD10 TXN MGST3 SPINT2 ODAM GJB2 SLC25A5 WSB1 IGFBP6 IFNGR2 C11orf58 PPP1R10 TMEM9 HNRNPA2B1 LAMP1 MACF1 GNB2 APOE CAPG H3-3A MT-ND2 EIF6 DYNLRB1 ASS1 ADM SF1 PLD3 MDH1 SEM1 KRT15 NGRN RHOA TMED4 PMAIP1 TMEM165 SRSF5 TSHZ2 ATP5MK HSBP1 RPS7 MEST ERH NDUFB2 PSMD8 PDIA6 UBC FAU PHB2 SCPEP1 UQCRFS1 PSAP ATP5MC3 NSG1 ATP5PD RPL9 NIFK TRA2B PDCD6 MFAP2 ADIRF COX7C SRSF9 RPS21 SLC38A2 MYL6 OST4 UBE2D3 CREB5 MTDH VCAN NR4A1 S100A16 CAVIN1 MZT2A ARL6IP1 SELENOW TMSB4X RPS27A NDUFB11 GJA1 TMEM176B APH1A KDELR1 LAPTM4A BAG1 FTL STOML2 PDLIM4 DYNLT1 UTRN DUSP1 STMP1 NOTUM ATP5F1E SYPL1 WFDC2 RHEB PCSK1N SARAF TUBA1C LMNA BANF1 ATRAID ITM2C TMBIM6 MAFB APRT MT1E ARLN S100A14 MDK GUK1 COL17A1 PNISR PTMS UQCRC1 KRT10 TMEM176A LGALS3 JUND TSPO CHCHD2 CTSB IFITM3 MCL1 WEE1 RTRAF BAMBI SLC25A3 VDAC2 EGR2 NDUFV2 TGIF1 CPNE3 CIAO2B NKTR PDIA3 NDUFAB1 DIRAS3 PNKD MIF RPS4X NKD1 SELENOF SLC3A2 H2AZ1 ATP6V1F ASAH1 RUNX1 SUCO RAC1 EIF4A2 AFF4 SSR3 DCXR WDR83OS SPARCL1 NFAT5 RAMP1 DNAJB4 BCAP31 RANBP1 RPS27L CLIC1 TAGLN2 FGFR2 JAG1 RBMS1 SERPING1 RPS15A SRSF7 FKBP2 COX6A1 SNRPD2 DKK3 PSMB1 DSTN SNRPD3 FXYD3 PLPP1 ATP5F1B FOS HLA-A LDHB PPIC ATP6V0C GSTP1 UBA52 OCIAD2 ARIH1 PTN ARID4B ATP5MG CLK1 RNH1 CD74 PPIA FRZB RPL35 SELENOM SPCS2 TSTD1 EFNA1 SF3B6 PKM AKR1A1 CYC1 CHORDC1 EWSR1 PSME2 GABARAPL2 PHF3 MT1F PDLIM1 LDHA SOX9 FBLN1 UQCRQ COL1A1 P4HB PSMB6 UBE2I TSPYL2 ATP1A1 TRMT112 ZFP36L1 JMJD1C CEP85L ATRX PSME1 FOXP1 TXNDC17 RBM25 MYL12A CDKN2A ADGRV1 PNOC MAFF CALM2 NDUFS6 NDUFAF3 SLC39A10 MT1X FOSB N4BP2L2 SON SF3B1 NME3 HES1 EIF3K RPLP1 TIMP1 STMN1 TMSB10 SEC61B RALBP1 EBPL NDUFS5 PLP2 FIS1 UQCRH ITM2B RPS3 TNFSF10 HLA-C RPL18 TM4SF1 TMEM134 SERTAD1 HMGB1 RPS25 RPLP2 ARL4A EPHA7 GPX2 SOD3 ECHS1 LRRFIP1 NME2 H4C3 RBP1 PERP RAC3 TUSC3 KRT19 DKK4 PA2G4 ID3 KDM6B KMT2A DST SAP18 CALML3 CHD9 RPL5 SOD1 NHERF1 CD24 NELL2 CMTM6 RPL22L1 ILF2 DUSP6 PPIB DAD1 EIF3H SQSTM1 ATP5MF OCIAD1 UQCR10 NDUFA1 ATP6V0B TIMP3 ADH5 RAB5IF TUBA1B NEDD9 ZNF706 NDUFB4 EMP2 NR4A2 ACTG1 CRABP2 RPS12 EGR3 PGK1 SLC25A6 TBCA GAPDH RPS3A RPL41 SERF2 CALR ARPC3 CPE SDHC TMA7 EIF5A ATP6V0E1 KRT17 ATP5PF UBB TUFM TTC3 PSMC5 RCN2 RPN1 RPL30 CYBA HSP90B1 S100A10 SLC2A3 SOSTDC1 JTB TUBA1A CFL1 NDUFS8 FTH1 ATP5F1A RPS14 COL6A2 TSPAN5 RPL15 HMGN1 TM7SF3 RPS9 ANXA2 HLA-B EIF3I LY6E HSPA5 GABARAP NFKBIA CD151 CTNNAL1 KRT18 PHLDA3 JUN SEC61G BTF3 TMED10 PPP1CB KRT8 CXCL14 AP2M1 COMT SRP14 MYADM ACTB H3-3B REL PTTG1 KRTCAP2 YIPF3 MARCKSL1 KRT5 FAT1 GHITM HSPA8 RPL13 PRDX1 CNBP ABLIM1 EDF1 SLC5A3 COX6B1 RAN IFITM1 RPL7A HMGN2 SLC25A36 PSMB2 CD63 CSTB SMIM26 TRIR RPL8 PRDX5 COX4I1 CUTA SRSF11 ATP5IF1 SLC1A5 CLNS1A NDUFB9 VDAC1 PRDX2 PFN1 ARL6IP4 DDX17 CCNL1 BEX3 REEP5 NSD3 COX7A2L MLEC TSC22D1 CEMIP2 ERP29 GGH ESD MGP EMC4 MAGED2 SFN ATP5MC2 DBI SUMO2 TMEM14B NDUFA12 VMP1 COX5B YBX1 AK2 ID2 FUNDC2 PSMA7 MMADHC PHPT1 SET NPC2 SRRM2 PPDPF COX7A2 VAMP8 HINT1 SKP1 ERRFI1 SSR4 TSPAN3 ZBTB20 NRP2 AKAP9 RPL12 MYL12B DNAJB6 EID1 ATP6AP2 TPM2 COXFA4 B2M PTMA PEBP1 ALDOA SRP9 TCF25 COX8A RPL28 TUBB4B MDFI RPS19 KRTAP3-1 RPS6 TALDO1 TUBB2A CLDN4 MRPL51 GLUD1 CD9 BSG EEF1A1 MRPL43 TMEM179B TECR AP2S1 KCTD12 EPCAM SCP2 HDDC2 PALLD SULF1 RPS5 RPN2 SYNGR2 NENF SEC11A BAX TUBB SCAND1 HSP90AA1 NAXE LMAN2 PMEPA1 LAMB1 APLP2 LAPTM4B SNRPB TMEM59 BCL11A KIAA1217 CD99 FCGRT RPL10 GJB6 PDIA4 GRINA HSPD1 CDKN1A RPS26 ARL6IP5 APOD BCLAF1 CBR1 LSR CLU ATP5PB ID1 PGAM1 PITX2 HNRNPU
Column: 13578_2024_1299_MOESM4_ESM.xlsx-P455-gene_short_name

Paper: PMC11370139
